Paper: PMC9604126
Gene lists read by software from the paper's tables and supplementary files (Rummagene). Names were converted to human gene symbols, whatever the organism studied; row order is not kept.

Column: ijms-23-12415.nxml--Collagen_Type
Caption: essential in supporting cancer cell proliferation as well as their migration and invasion capacities (**Table 1**)  In vitro studies focused on collagen familyCollagen loss-of-function effect in vitroCOL1A1COL1A2COL3A1COL4A1COL4A2COL4A5COL5A1COL10A1COL11A1COL13COL23A1Collagen gain-of-function effect in vitroCOL17
Genes (10): COL10A1 COL3A1 COL23A1 COL11A1 COL4A5 COL4A2 COL1A2 COL4A1 COL1A1 COL5A1
